Paper: PMC10746608 (part 7 of 37)
Source: Rummagene, which extracts columns of genes from supplementary tables. Genes are given as human symbols even where the study used another organism, and not in the table's order.

Column: 427_2023_709_MOESM4_ESM.xlsx-KLF4_Targets_Enrichment-Unnamed_87
Caption: goal, we first performed enrichment analyses on the lists of the known targets of **4**  Supplemental data file 4. GO analyses of TFs KLF4, MITF, NR3C1, and SOX2. (XLSX 2673 kb)
Genes (58): ABI1, ACADS, ACO1, AGO1, AHCTF1, AP2A1, CALM1, CC2D1B, CKB, CRIP1, DPYS, DYNLL1, FGFR4, FOS, GFRA4, GLI3, HSP90AA1, HYOU1, INCENP, KIF15, KIF9, L1CAM, LAMA1, LMAN2, MED11, MRPL50, MRPL57, NCAPG2, NDC1, NDUFB7, NELFB, NR4A1, NUDT21, NUP133, PARD6B, PLEKHG4, PPP2CA, PRKAA1, PRKAG1, PTPRA, RAB5A, RAN, RPA3, RPL12, RPLP2, RPS29, SERPINI1, SIAH2, SIGMAR1, SMG1, SRRT, SSNA1, TGFB1, TMED3, TOP3A, UPF1, VASP, YKT6

Column: 427_2023_709_MOESM4_ESM.xlsx-KLF4_Targets_Enrichment-Unnamed_88
Caption: goal, we first performed enrichment analyses on the lists of the known targets of **4**  Supplemental data file 4. GO analyses of TFs KLF4, MITF, NR3C1, and SOX2. (XLSX 2673 kb)
Genes (58): ABCD1, ACBD3, ADCY4, AGO1, AGO2, AP2S1, ARHGEF10, CALR, CC2D1B, CCT7, CDC16, CDK16, CDKN1B, CENPL, CHL1, CLTB, CNEP1R1, DCTN2, DYNLL1, EIF5A, ELL, FGF18, FGFR4, FOS, GSTP1, HSPA8, JAK2, MCM10, MGAT4B, MIS12, MTMR14, NCBP2, NRAS, OSBPL1A, PAK4, PHF5A, PKN3, PPP2CB, PTPRJ, RAD51C, RDX, RELN, RGMA, RMI1, RPS15A, RPS25, RPTOR, SIVA1, SMAP2, SPC25, SPTAN1, TERF1, THBD, TOMM40L, TP73, TUBB, TUBB2A, WDR36

Column: 427_2023_709_MOESM4_ESM.xlsx-KLF4_Targets_Enrichment-Unnamed_89
Caption: goal, we first performed enrichment analyses on the lists of the known targets of **4**  Supplemental data file 4. GO analyses of TFs KLF4, MITF, NR3C1, and SOX2. (XLSX 2673 kb)
Genes (57): ADCY3, ADM, AGO2, AKAP10, APBA2, CCT3, CDK2, CDKN1C, CENPA, CENPT, CHMP2A, CNIH3, COL2A1, CTNNB1, DNAH8, DYNLL1, EIF4H, FGF18, FGFR3, FOXM1, GRSF1, HEXB, HEY2, HNRNPF, HSP90AA1, INTS12, JAK3, KIF2A, KRAS, LAMA1, LAMC2, LEF1, MNT, MRPL51, MTHFR, NCK2, NRAS, NUP50, PARD6A, PLCB3, PMS2, RAB8A, RABGGTB, RHOG, RPL41, RPS28, SEC13, SIAH1, SIGMAR1, SIRT1, SPC25, SRP54, STX4, TEAD2, TERF1, YKT6, YWHAB

Column: 427_2023_709_MOESM4_ESM.xlsx-KLF4_Targets_Enrichment-Unnamed_90
Caption: goal, we first performed enrichment analyses on the lists of the known targets of **4**  Supplemental data file 4. GO analyses of TFs KLF4, MITF, NR3C1, and SOX2. (XLSX 2673 kb)
Genes (54): BIRC5, CD59, CENPL, CERS4, CKS1B, COL6A2, COX7B, CXCR4, DUSP6, EIF5B, FARP2, FGF18, FGFR4, GJB1, GNGT2, HNRNPA2B1, HOXC13, HSPA1B, INCENP, IRF3, LPCAT1, MCM10, MKRN1, MSN, NCOR2, NDC1, NDUFB5, NELFB, NFATC1, NFE2L2, NSUN2, PAK4, PKN2, PLEKHG2, PPP2CA, PPP2R5B, RAB5A, RAB8B, RAC1, RELN, RICTOR, RPL15, RPS3A, SAMM50, SERPINA3, SIRT1, SMG7, THBS2, TUBB2B, UBE2N, WNT11, WNT8A, YES1, YWHAZ

Column: 427_2023_709_MOESM4_ESM.xlsx-KLF4_Targets_Enrichment-Unnamed_91
Caption: goal, we first performed enrichment analyses on the lists of the known targets of **4**  Supplemental data file 4. GO analyses of TFs KLF4, MITF, NR3C1, and SOX2. (XLSX 2673 kb)
Genes (55): ADCY7, AGTRAP, ARTN, BCAP31, BTG2, CALM1, CBL, CCNA2, CDK1, CENPT, CHML, CHST8, CKS1B, CNTNAP1, COL6A1, DCTN4, DST, DUSP7, FGF12, HNRNPD, HSPA1A, HSPA2, IL17RC, ITGB1, KIF2C, KIFC1, L1CAM, LMNB1, NCOR1, NCOR2, PARP6, PICALM, PIK3CB, PPP2CB, PPP2R3C, PTH1R, PTRH2, PYGL, RET, RPS2, SEC13, SF3B1, SIAH2, SMAP1, SNAI1, SPTAN1, SREBF1, TAB3, TCOF1, TEAD2, TEX10, THBS1, TMSB4X, TUBB2A, XPO1

Column: 427_2023_709_MOESM4_ESM.xlsx-KLF4_Targets_Enrichment-Unnamed_92
Caption: goal, we first performed enrichment analyses on the lists of the known targets of **4**  Supplemental data file 4. GO analyses of TFs KLF4, MITF, NR3C1, and SOX2. (XLSX 2673 kb)
Genes (55): AACS, ALS2, ARF4, C1QBP, CAMK2N1, CDC42, CDKN1A, CENPP, CEP63, CERS5, CST3, DUSP6, EFNA1, FARP2, FGFR3, GLI1, HNRNPC, HSPA1B, IRF1, ITGB1, KLHL20, LAMTOR2, LDLR, LMNB1, MYH9, NCK1, NCOR1, NCOR2, NDC1, NDUFB4, NRP2, NSUN6, NTF3, PCF11, PLEKHG5, PPARA, PTBP1, RANBP2, RDX, RPL18, RPS20, RPS29, RRM2B, SEC13, SPHK1, SPP1, SREBF1, STRN, TCP1, THBS3, TUBA1C, TUBA3C, UBE2N, WWOX, YWHAZ

Column: 427_2023_709_MOESM4_ESM.xlsx-KLF4_Targets_Enrichment-Unnamed_93
Caption: goal, we first performed enrichment analyses on the lists of the known targets of **4**  Supplemental data file 4. GO analyses of TFs KLF4, MITF, NR3C1, and SOX2. (XLSX 2673 kb)
Genes (55): AMBRA1, BCAP31, C2CD5, CENPP, CENPQ, CENPT, CENPU, CHMP7, CITED2, CLK1, DDOST, DTD1, DUSP7, E2F1, EXOSC7, GLI3, GPRC5A, GSK3B, HSPA1A, HSPA1B, ITGA5, KAT2B, KCNMA1, LAMTOR2, MAP4K2, MAPK9, NCOA3, NDUFS7, PARP1, PIGM, PKN2, PPARA, PPIL3, PPP2CA, PRKG2, PTPN6, RARG, RPL27A, RPS25, SEC13, SGO2, SIAH1, SMPD3, SPHK2, SPP1, SPRED2, SREBF1, SSR2, TFDP2, TIGAR, TKT, TUBA1B, UCP2, XPO5, YKT6

Column: 427_2023_709_MOESM4_ESM.xlsx-KLF4_Targets_Enrichment-Unnamed_94
Caption: goal, we first performed enrichment analyses on the lists of the known targets of **4**  Supplemental data file 4. GO analyses of TFs KLF4, MITF, NR3C1, and SOX2. (XLSX 2673 kb)
Genes (53): ARHGEF17, BRD1, CALM1, CDKN1A, CDKN1B, CDKN2A, CENPQ, COX5A, DHPS, DYNC1I2, EIF4B, EPS15, FARP1, GDI1, HES1, HNRNPH1, HSF4, HSPA1A, IRF3, ITGB3BP, KAT2A, KIF1C, KIF2C, KIFC3, LAMTOR1, LEFTY1, LRRC1, MED11, MSN, NANOG, NCOR2, NDUFS4, NFKBIA, NRAS, NRP2, PARP1, POLR1A, PPP2CA, PPP2CB, PTEN, RANBP2, RBMX, RPLP2, RPS23, RPS28, SEC11A, SOS1, SPC25, SPHK1, SPRED1, TKT, TUBA1A, TUBB

Column: 427_2023_709_MOESM4_ESM.xlsx-KLF4_Targets_Enrichment-Unnamed_95
Caption: goal, we first performed enrichment analyses on the lists of the known targets of **4**  Supplemental data file 4. GO analyses of TFs KLF4, MITF, NR3C1, and SOX2. (XLSX 2673 kb)
Genes (51): ATAD2, BAK1, BIRC5, CALM1, CCN1, CD55, CDKN1B, CENPU, CRB3, CTNNA1, DOCK1, DYNC1H1, DYNC1I2, DYNLL1, EFNA3, EIF4B, ELL, FGFR4, FLT1, GSTP1, HSP90AA1, KAT2B, KIF1B, L1CAM, LAMB2, NCK2, NCOA3, NCOR1, NDUFS2, NELFB, NR4A2, NRAS, NUP50, PABPC1, PARP1, PDE5A, PIGL, PPP2CB, RHOG, RPL13A, RPS20, RXRA, SDCCAG8, SMPD3, SPC25, SUGP1, TANK, TRMT112, TUBB, XPO1, YWHAB

Column: 427_2023_709_MOESM4_ESM.xlsx-KLF4_Targets_Enrichment-Unnamed_96
Caption: goal, we first performed enrichment analyses on the lists of the known targets of **4**  Supplemental data file 4. GO analyses of TFs KLF4, MITF, NR3C1, and SOX2. (XLSX 2673 kb)
Genes (50): APOA2, ARHGEF18, BAD, CITED2, CLTC, COMMD2, CSRP2, CXCL12, DYNC1H1, EFNA1, FARP1, FGFR4, FYTTD1, GIT2, GSTP1, GTF2H1, HES3, HOXD3, HSP90AB1, IL17RC, ITGA2, ITGA5, JAK2, KAT2A, KCNC3, LFNG, MCEE, MCPH1, NELFB, NFAT5, NR4A1, NRAS, NUF2, NXF1, PPARA, PTRH2, RAD9A, RELN, RGL2, RMI1, RPL12, RPL19, RPS3A, SGO1, SLC17A7, SMCR8, TEAD2, TMEM219, TRAF6, WNT11

Column: 427_2023_709_MOESM4_ESM.xlsx-KLF4_Targets_Enrichment-Unnamed_97
Caption: goal, we first performed enrichment analyses on the lists of the known targets of **4**  Supplemental data file 4. GO analyses of TFs KLF4, MITF, NR3C1, and SOX2. (XLSX 2673 kb)
Genes (49): APBB2, APOA1, CANX, CD47, CDK5, CLTB, CRIPTO, CRYBA4, DYNC1H1, DYNC1I2, DYNLL1, ERBB2, EXOSC5, FAF1, FGFR3, GM2A, GPS1, HES2, HIPK1, INTS10, JAK2, LMBR1, MTX1, NCOA3, NCOR2, NDUFS1, NPM1, NUP62, PPM1B, PRKG1, PTCD3, PTEN, PTGES2, RHOF, ROCK1, RPL12, RPS25, RXRA, SF3B3, SGK1, SHH, SLC29A3, SON, TIMM21, TOP3A, TUBA3C, UPF1, VEGFC, YWHAQ

Column: 427_2023_709_MOESM4_ESM.xlsx-KLF4_Targets_Enrichment-Unnamed_98
Caption: goal, we first performed enrichment analyses on the lists of the known targets of **4**  Supplemental data file 4. GO analyses of TFs KLF4, MITF, NR3C1, and SOX2. (XLSX 2673 kb)
Genes (46): ABCC4, ARAP1, ATIC, BCAP31, BRD8, CDKN2C, CHST3, CLTC, CRYBA4, CTNNA1, ELOVL6, FOS, GDNF, GIT2, HCK, HSPA13, IMPA2, JAK3, LAMA1, LAMB1, LAMC2, MAN1B1, MAPT, MIS18BP1, NCOR1, NDE1, NODAL, PARP1, PMEPA1, POU4F1, PPP2R3C, PRKAA1, PRKAG1, RAB1A, RHOG, RNMT, RPL12, RPS15A, RPS28, SORT1, SOS1, SUMF2, TFCP2, TUBA1B, UBQLN1, WARS2

Column: 427_2023_709_MOESM4_ESM.xlsx-KLF4_Targets_Enrichment-Unnamed_99
Caption: goal, we first performed enrichment analyses on the lists of the known targets of **4**  Supplemental data file 4. GO analyses of TFs KLF4, MITF, NR3C1, and SOX2. (XLSX 2673 kb)
Genes (48): ALDOA, ANXA2, AP2A1, AP2S1, CDK5, CDKN2A, CKAP4, COX5A, CSNK1A1, CTDP1, DCTN2, DDOST, E2F1, EFNA3, ESRP1, GCNT1, GLI3, GPCPD1, GTF2H5, HEY2, HSPA13, IMPA2, KANK1, LDLR, LHX2, MED26, MTX1, MYBL2, MYO9B, NCK1, NCK2, NCOA3, NCOR1, NIP7, NTF3, NUF2, NUP43, PAX6, PIK3CB, PKN2, ROCK2, SCN2B, SLC25A5, SOS1, SPCS2, SRP54, TOPORS, TRAPPC10

Column: 427_2023_709_MOESM4_ESM.xlsx-KLF4_Targets_Enrichment-Unnamed_100
Caption: goal, we first performed enrichment analyses on the lists of the known targets of **4**  Supplemental data file 4. GO analyses of TFs KLF4, MITF, NR3C1, and SOX2. (XLSX 2673 kb)
Genes (46): ALS2, AOX1, AP2B1, BAD, CD55, CDK4, CHMP7, COX5A, CTDP1, DEF6, DOCK1, EIF3I, ELOB, ERBB2, EXOSC7, FLVCR1, GFRA1, GJB1, GLI1, HNRNPA1, HSP90AA1, HSPB1, ITGA3, KIF11, KIT, KRAS, LRPPRC, MED26, NDE1, NUF2, PACS1, PCNA, PTPRA, RPL12, RPS23, RPTOR, SIRT1, SLC25A4, SRC, SSNA1, SSR2, TK1, TK2, TUBB2B, UCHL5, WDR20

Column: 427_2023_709_MOESM4_ESM.xlsx-KLF4_Targets_Enrichment-Unnamed_101
Caption: goal, we first performed enrichment analyses on the lists of the known targets of **4**  Supplemental data file 4. GO analyses of TFs KLF4, MITF, NR3C1, and SOX2. (XLSX 2673 kb)
Genes (47): AKT1S1, ARTN, B3GNT9, CAMK2B, CENPF, COX5A, CXCL12, DDB1, DNAI1, EGLN2, EIF3J, EXOSC7, GAD2, GFOD1, GINS3, GLI3, GNAI3, HIRA, ITGA2, ITGA3, JAK2, KIF15, KIF1B, KIF26B, LAMB2, MED26, MGLL, MIS12, MMUT, MRPL57, MYBL2, MYO9B, NEFL, NR5A1, PCF11, POU4F2, PTPRJ, PTRH2, RET, RICTOR, RNMT, ROCK1, RPS29, SF3B6, SPP1, TFB2M, TSPO

Column: 427_2023_709_MOESM4_ESM.xlsx-KLF4_Targets_Enrichment-Unnamed_102
Caption: goal, we first performed enrichment analyses on the lists of the known targets of **4**  Supplemental data file 4. GO analyses of TFs KLF4, MITF, NR3C1, and SOX2. (XLSX 2673 kb)
Genes (46): ABI2, ANXA5, AP2A1, AURKB, BCL3, CANX, CAPZA2, CDC42EP5, CDK5, CDKN2A, CKS1B, CXCR4, DEF6, EIF4B, EXOSC5, GATAD2A, GFRA2, HEY2, HIRA, KLHL2, MED26, MYH9, NCBP2, NCK1, NCOR2, NELFB, NINL, NR5A1, PPP6C, RAB1A, ROBO2, ROCK2, RPL12, RPL22L1, RPLP2, RPS29, SRC, SRRT, STAT2, STX4, SUMF2, TANK, TUBB2A, TUBB4B, UBQLN4, VPS4A

Column: 427_2023_709_MOESM4_ESM.xlsx-KLF4_Targets_Enrichment-Unnamed_103
Caption: goal, we first performed enrichment analyses on the lists of the known targets of **4**  Supplemental data file 4. GO analyses of TFs KLF4, MITF, NR3C1, and SOX2. (XLSX 2673 kb)
Genes (44): ACTR3, ADCY4, B3GNT8, BAD, BIRC6, CAMK2D, CASP9, CCN1, CDC42EP3, CDK2, CENPA, CENPF, CENPH, CRMP1, EIF3E, EXOSC5, GDNF, GFRA4, GGA2, GNAI3, HIPK2, ITPK1, JAK2, KAT2B, MAP1LC3B, MZT1, NCOR2, NELFB, NOD2, NOL9, NR5A1, NRP2, POLE, PPP2CA, PTGER4, RANBP2, RPL15, RPL27A, RPS15A, SORBS3, SPHK1, TK2, UBAP1, WNT7B

Column: 427_2023_709_MOESM4_ESM.xlsx-KLF4_Targets_Enrichment-Unnamed_104
Caption: goal, we first performed enrichment analyses on the lists of the known targets of **4**  Supplemental data file 4. GO analyses of TFs KLF4, MITF, NR3C1, and SOX2. (XLSX 2673 kb)
Genes (44): ABI1, ABI2, ADCY7, AP1G2, AURKB, B3GNT7, BYSL, CDC42EP2, CDKN1A, CENPF, COPG2, DYNC1I2, EEA1, EXOSC7, HADHA, ITGA2, JAK3, KAT2A, KAT2B, KLF10, LAMB1, LAMB2, LHX2, LMAN1, NCOR2, NDUFA7, NDUFB7, PLXNB1, PPP2CB, PRCP, RAB8A, RGMA, RHOG, RPS15A, RPS2, RXRA, SEMA3F, SHH, SKI, SOS1, TEAD2, TK1, UBE2N, YWHAG

Column: 427_2023_709_MOESM4_ESM.xlsx-KLF4_Targets_Enrichment-Unnamed_105
Caption: goal, we first performed enrichment analyses on the lists of the known targets of **4**  Supplemental data file 4. GO analyses of TFs KLF4, MITF, NR3C1, and SOX2. (XLSX 2673 kb)
Genes (44): B3GNT5, BAD, CENPH, CENPL, COPG1, CTDP1, CTNNB1, EPS15L1, GNGT2, KAT2A, KAT2B, KDM7A, LDLRAP1, LIN52, MED22, NCOR1, NCOR2, NTN1, NUDT21, PER2, POLR2A, PPP2CA, PPP2R5B, PSMC5, PTPRA, RAPGEF1, RARG, RBBP4, RPL15, RPS15A, RPS20, RXRA, SLC3A2, SREBF1, STX3, TANK, TNFRSF12A, TOMM40, TUBA1C, VEGFC, WNT7B, YWHAG, YWHAQ, ZNF367

Column: 427_2023_709_MOESM4_ESM.xlsx-KLF4_Targets_Enrichment-Unnamed_106
Caption: goal, we first performed enrichment analyses on the lists of the known targets of **4**  Supplemental data file 4. GO analyses of TFs KLF4, MITF, NR3C1, and SOX2. (XLSX 2673 kb)
Genes (46): ABI1, ADRM1, AP1G1, APOA1, ARHGEF4, ARTN, CAMK2B, CDC42, CENPH, CLTC, CSRP2, CTNNB1, DCTN2, ENOPH1, EXOSC5, FOS, GGA3, GOLIM4, GPC1, HEY2, HOXD3, KAT2A, KRAS, LAMB1, LHX9, LIN52, MAP4K2, MED22, MPHOSPH9, NCOA3, NCOR1, NDEL1, NEURL1B, OFD1, PPP2CB, PSMC5, RBBP4, RNMT, RPL15, RPL18, RPS2, TAL1, TCP1, THBS1, TUBB2B, VEGFC

Column: 427_2023_709_MOESM4_ESM.xlsx-KLF4_Targets_Enrichment-Unnamed_107
Caption: goal, we first performed enrichment analyses on the lists of the known targets of **4**  Supplemental data file 4. GO analyses of TFs KLF4, MITF, NR3C1, and SOX2. (XLSX 2673 kb)
Genes (43): AKAP1, AP2S1, B3GNT4, B3GNT9, BRD1, CENPL, CLTB, CNOT8, COL2A1, CRB3, CSRP1, DHPS, DSG2, DUSP6, EXOSC10, IFT140, KANK1, LAMB1, MED20, MED21, NCOR1, NDC1, NDEL1, NDUFB5, NRAS, PKN2, POLR2D, RAC3, RPA3, RPL12, RPS2, RPS23, RPS29, RYBP, STX2, TBL1X, TMED3, TTLL1, TUBA3C, TUBB4B, UBE2Z, YWHAH, YWHAZ

Column: 427_2023_709_MOESM4_ESM.xlsx-KLF4_Targets_Enrichment-Unnamed_108
Caption: goal, we first performed enrichment analyses on the lists of the known targets of **4**  Supplemental data file 4. GO analyses of TFs KLF4, MITF, NR3C1, and SOX2. (XLSX 2673 kb)
Genes (44): ABLIM2, ADA, AP2A1, CAD, CANX, CDC42, CENPL, CTNNB1, DNAH8, E2F1, EPN1, GNAI3, GPR35, HAUS8, HDAC5, HNRNPH1, KIF1C, KIT, KRAS, LAMTOR1, LMAN2, MYBBP1A, NCOR1, NDC1, OFD1, PARP1, PDE5A, PLPP3, PML, RAB43, RAC1, RPL17, RPL18, RPL27A, RPS15A, SAP18, SCN2B, SERPINB6, SOD1, SPHK2, TBL1X, TMSB4X, TUBB2A, YPEL1

Column: 427_2023_709_MOESM4_ESM.xlsx-KLF4_Targets_Enrichment-Unnamed_109
Caption: goal, we first performed enrichment analyses on the lists of the known targets of **4**  Supplemental data file 4. GO analyses of TFs KLF4, MITF, NR3C1, and SOX2. (XLSX 2673 kb)
Genes (40): ABLIM3, ADCY4, ARHGEF2, B3GNT2, B3GNT8, CAMK2D, CNIH4, CTCF, CTNNB1, DUSP7, EPS15, ESYT1, ESYT2, HSP90AA1, JAK2, KIF1B, KIF5C, MED20, MED21, MEF2D, NCAPD2, NDUFB4, NFIA, NUP43, OFD1, PAWR, PES1, PKN2, POLR2E, PPARA, PPP2CA, PSMC5, PXMP2, RET, RMI1, RPL18, RPLP2, SLC17A5, SLC7A5, SPHK1

Column: 427_2023_709_MOESM4_ESM.xlsx-KLF4_Targets_Enrichment-Unnamed_110
Caption: goal, we first performed enrichment analyses on the lists of the known targets of **4**  Supplemental data file 4. GO analyses of TFs KLF4, MITF, NR3C1, and SOX2. (XLSX 2673 kb)
Genes (41): AP2S1, APOA1, B3GNT7, CCS, CDKN1A, CENPP, CENPT, CHML, COL6A2, DCTN4, ESYT1, GNA13, GPC1, GPC4, HSP90AA1, ITGB1, JAK3, KIF9, KRAS, LAMTOR1, LDLRAP1, LRRFIP2, MED11, MEF2D, MPZ, MVD, NCOR1, NFIB, NOXO1, PGAM2, PIGM, PLXNB1, RBBP8, RNMT, RPL15, RPL19, SEC13, SGK1, SOS1, TACR2, TOP3A

Column: 427_2023_709_MOESM4_ESM.xlsx-KLF4_Targets_Enrichment-Unnamed_111
Caption: goal, we first performed enrichment analyses on the lists of the known targets of **4**  Supplemental data file 4. GO analyses of TFs KLF4, MITF, NR3C1, and SOX2. (XLSX 2673 kb)
Genes (39): AGRP, CD68, CDKN1B, CENPQ, CHL1, CKAP4, CXCR4, DOCK1, EPS15L1, ERBB2, ESYT1, ETF1, FOS, HNRNPA2B1, HSP90AA1, INCENP, ITPK1, KIF5A, MAP4K4, MED20, PABPC1, PMS2, PPARA, PPP2CB, RAC1, RAD51C, RANBP2, RFC4, ROBO2, RPL15, RPL19, RPS2, RPS20, SEC13, SNAP29, SRC, VGF, WNT8A, ZNF471

Column: 427_2023_709_MOESM4_ESM.xlsx-KLF4_Targets_Enrichment-Unnamed_112
Caption: goal, we first performed enrichment analyses on the lists of the known targets of **4**  Supplemental data file 4. GO analyses of TFs KLF4, MITF, NR3C1, and SOX2. (XLSX 2673 kb)
Genes (40): AP2S1, APAF1, CENPP, CENPU, CLIC1, COL6A1, DERL2, ELOVL6, ESRP2, FOS, GAN, GSK3B, HSP90AB1, HTT, KIF2A, LAMTOR2, LHX9, MAP4K4, MED26, MGLL, MTA2, NPM1, NRAS, PCNA, PFDN2, PPARA, PPP1R12A, PRKX, RANBP2, RFC1, RICTOR, RPL18, RPLP2, RPS2, SBF1, SLC7A5, SPC25, SPTAN1, SRP19, VAMP3

Column: 427_2023_709_MOESM4_ESM.xlsx-KLF4_Targets_Enrichment-Unnamed_113
Caption: goal, we first performed enrichment analyses on the lists of the known targets of **4**  Supplemental data file 4. GO analyses of TFs KLF4, MITF, NR3C1, and SOX2. (XLSX 2673 kb)
Genes (41): ACAA2, ADCY7, AMBRA1, AP2M1, ARL4A, CBL, CENPQ, CERS1, CNTNAP1, CTDP1, DYNC1H1, DYNLL1, E2F4, ERCC6L, HNRNPH1, ITGA3, KIFC1, KIFC3, LAMTOR1, MED26, MYH9, NFYB, NUP133, PAK6, PDE11A, PRKG1, PTRH2, RAB8A, RANBP2, RFC4, ROCK1, RPL15, RPL18, RPS23, SF3B1, SIRT1, SPTAN1, SUZ12, TJP2, TRADD, ZNF471

Column: 427_2023_709_MOESM4_ESM.xlsx-KLF4_Targets_Enrichment-Unnamed_114
Caption: goal, we first performed enrichment analyses on the lists of the known targets of **4**  Supplemental data file 4. GO analyses of TFs KLF4, MITF, NR3C1, and SOX2. (XLSX 2673 kb)
Genes (42): B3GNT5, CERS2, COQ10B, CRBN, CTDP1, DLL1, DUSP6, DYNC1H1, ERCC6L, ESRP1, FAF1, FYN, GIT1, GNA11, IL15, IRF1, ITGA5, LY75, MTA2, NCK1, NDE1, NFYC, NR5A1, NRP2, NUP133, NUP188, PIGL, PKM, PKN3, RNMT, RPS15A, RPS2, SCN2B, SH3GL2, SPC25, SRSF10, SUZ12, TANK, TUBB, YKT6, YWHAG, ZNF692

Column: 427_2023_709_MOESM4_ESM.xlsx-KLF4_Targets_Enrichment-Unnamed_115
Caption: goal, we first performed enrichment analyses on the lists of the known targets of **4**  Supplemental data file 4. GO analyses of TFs KLF4, MITF, NR3C1, and SOX2. (XLSX 2673 kb)
Genes (42): AGPAT5, CANX, COL6A2, COX5A, CSNK1A1, DCPS, DTD1, DUSP7, DYNC1H1, GPC1, H2AX, HSP90AA1, HSP90AB1, INPPL1, ITGA2, KCNMA1, LRP6, LYPLA2, MFN2, NCAM1, NCOR2, NQO1, PABPC1, PGM2L1, POLR2I, PPARA, PTEN, RET, ROCK2, RPL18, SATB2, SF3B3, SH3GL1, SLC18A3, STEAP3, SYVN1, TFDP2, TJP2, TUBB, TUBB4B, UBE2D3, ZWILCH

Column: 427_2023_709_MOESM4_ESM.xlsx-KLF4_Targets_Enrichment-Unnamed_116
Caption: goal, we first performed enrichment analyses on the lists of the known targets of **4**  Supplemental data file 4. GO analyses of TFs KLF4, MITF, NR3C1, and SOX2. (XLSX 2673 kb)
Genes (39): AP2S1, B3GNT4, CDKN2C, CLTC, COX5A, DSCC1, E2F7, ELF3, ERCC6L, ETS2, FAM13B, FOXD3, GPX1, GTF2H1, ITGB1, KAT2B, KIT, LRP6, MAN1B1, MZT1, NCOR2, NQO1, PICK1, PLEKHG5, PPP2CA, PPP2R5B, PTGES3, RAB8B, RPL10, RPL19, SLIT2, SOS1, SRC, STX4, SUMF2, TPD52, UBE2D1, VAC14, YBX1

Column: 427_2023_709_MOESM4_ESM.xlsx-KLF4_Targets_Enrichment-Unnamed_117
Caption: goal, we first performed enrichment analyses on the lists of the known targets of **4**  Supplemental data file 4. GO analyses of TFs KLF4, MITF, NR3C1, and SOX2. (XLSX 2673 kb)
Genes (41): AP2B1, ARNT, B3GNT2, CASP8AP2, CASP9, CDKN2C, CENPF, CLTB, COL6A1, CSK, DLL4, DOCK1, DYNLL1, E2F8, ECHS1, GMNN, GPC4, GPS1, HSPA1L, KAT2A, KAT2B, KIF2C, MAPK9, NCOA3, NCOR2, NPC2, PAK4, PPP2CA, RANBP2, RNMT, ROBO2, SLC16A1, SLC25A4, SREBF1, STAT2, STEAP3, TRAPPC2L, YEATS4, YWHAH, ZFP36, ZWILCH

Column: 427_2023_709_MOESM4_ESM.xlsx-KLF4_Targets_Enrichment-Unnamed_118
Caption: goal, we first performed enrichment analyses on the lists of the known targets of **4**  Supplemental data file 4. GO analyses of TFs KLF4, MITF, NR3C1, and SOX2. (XLSX 2673 kb)
Genes (41): ACTR3, AMIGO2, AP2A1, ARHGDIG, ARNT, CCND2, CDKN2A, CEBPA, CNBP, CRBN, FAM13B, FARP2, FYN, GSK3B, HAND2, HSPA1L, ITPKB, KAT2A, MAP4K2, MBD6, NCOR1, NEURL1B, NPM1, NRAS, PDE5A, PPM1L, PPP2CB, PSMC5, RAB31, RANGAP1, RAPGEF1, RPL12, RPL13A, RPL15, RPL7A, SESN3, SF3A1, SLC25A13, TERF1, UBE2D1, VWA1

Column: 427_2023_709_MOESM4_ESM.xlsx-KLF4_Targets_Enrichment-Unnamed_119
Caption: goal, we first performed enrichment analyses on the lists of the known targets of **4**  Supplemental data file 4. GO analyses of TFs KLF4, MITF, NR3C1, and SOX2. (XLSX 2673 kb)
Genes (40): ARHGAP39, ATP6V1B2, B4GALT5, CCND1, CDKN2A, CENPH, CNTNAP1, COL4A2, DENND2C, EPN1, FOS, GALNT1, ITGA5, LEFTY1, MASTL, MED22, NFYB, NOXO1, NRAS, PDE6A, PIGM, PIK3CB, PLA2G1B, PLCB3, PLPP3, PPP1CB, PPP2CB, RANGAP1, ROCK1, RPS2, SEC61A1, SEMA4B, SF3A2, SF3B6, SPCS2, TAL1, TIGAR, TUBA3C, ZNF205, ZWILCH

Column: 427_2023_709_MOESM4_ESM.xlsx-KLF4_Targets_Enrichment-Unnamed_120
Caption: goal, we first performed enrichment analyses on the lists of the known targets of **4**  Supplemental data file 4. GO analyses of TFs KLF4, MITF, NR3C1, and SOX2. (XLSX 2673 kb)
Genes (42): ACTR2, AP2B1, ARHGDIG, CCNA2, CD47, CDKN2A, CENPL, COL4A1, CSNK1A1, EXOSC7, GNPTAB, HAUS2, HINT1, LEFTY2, LIMK1, MCRS1, MED20, MMP14, MSI2, MYH9, NCOR1, NFYB, NFYC, NRAS, NRP2, PIGL, PLPP2, PPP1CC, ROCK2, RPL7A, RXRA, SLC7A5, SOS1, TBL1X, TCEA1, TOMM40, TSC22D1, UACA, UTP3, WNT11, YWHAZ, ZNF688

Column: 427_2023_709_MOESM4_ESM.xlsx-KLF4_Targets_Enrichment-Unnamed_121
Caption: goal, we first performed enrichment analyses on the lists of the known targets of **4**  Supplemental data file 4. GO analyses of TFs KLF4, MITF, NR3C1, and SOX2. (XLSX 2673 kb)
Genes (40): ADAT1, AGK, AGPAT2, AIFM1, ARHGAP35, ARHGAP39, ARHGDIA, CCND2, CDC42, CHL1, GATAD2A, HADHA, HAUS1, HAUS2, HDGF, HSP90AB1, INCENP, KIF16B, KIT, LAMB1, MFN2, NCAPD2, NCOA3, NFYC, NPY, PITX2, PLCB3, POLR2A, PPARA, PPP2CA, PTGES3, RPL10, RPL18, SEC13, SGK1, SH2B3, SOS1, SRC, TAF10, TRAPPC10

Column: 427_2023_709_MOESM4_ESM.xlsx-KLF4_Targets_Enrichment-Unnamed_122
Caption: goal, we first performed enrichment analyses on the lists of the known targets of **4**  Supplemental data file 4. GO analyses of TFs KLF4, MITF, NR3C1, and SOX2. (XLSX 2673 kb)
Genes (39): ACTG1, AP2B1, BAK1, BMAL1, CASP6, CCNA2, CCND1, CDC42EP5, CENPP, CLTC, DOCK1, EPS15, EXOSC5, FKBP1A, GNA13, GTF2H1, HSPA1A, ITPKC, JAM2, LAMA1, MFGE8, MSI2, NAA30, NCK2, PAX6, PDE5A, PIM1, PMS2, POLR2D, PPARA, PTGES3, RAB35, RCN1, RPL12, STAT2, SYVN1, TRAF4, TXNRD1, ZNF566

Column: 427_2023_709_MOESM4_ESM.xlsx-KLF4_Targets_Enrichment-Unnamed_123
Caption: goal, we first performed enrichment analyses on the lists of the known targets of **4**  Supplemental data file 4. GO analyses of TFs KLF4, MITF, NR3C1, and SOX2. (XLSX 2673 kb)
Genes (42): AGPAT4, ANAPC7, ARHGAP35, CD38, CENPQ, CLTB, CRMP1, DBF4, DENND2A, DNAI1, DYNC1I2, ENPP4, ERBB2, F12, GFRA1, GTF2H1, IRF9, KRAS, LMAN1, LRPPRC, MGLL, MZT2A, NUP188, PLCB3, PPP1CB, PTRH2, RALB, REST, RICTOR, RPL19, RPLP2, RRP1B, RXRA, SGK1, SH2B2, SYVN1, TAL1, TBC1D24, TIMM9, TRAF6, TUBB3, TUBB4B

Column: 427_2023_709_MOESM4_ESM.xlsx-KLF4_Targets_Enrichment-Unnamed_124
Caption: goal, we first performed enrichment analyses on the lists of the known targets of **4**  Supplemental data file 4. GO analyses of TFs KLF4, MITF, NR3C1, and SOX2. (XLSX 2673 kb)
Genes (41): ACTG1, ACVR1B, AKT1S1, AP2A1, ARID3A, CDC42EP3, FTL, FYTTD1, GCNT1, H2AC6, HIPK2, HMGCL, IMPDH2, KIT, KYAT1, LRPPRC, MED26, MYBL2, NCOR1, NDUFA7, NEK2, PARD6B, PCNA, POLR2E, PPP1CC, PSMC5, PTGER4, RAN, RANBP2, ROCK1, RPS15A, SH2B1, SPTAN1, SRC, SYVN1, TBL1X, TFDP2, TUBB2B, USP2, VPS37C, WDR12

Column: 427_2023_709_MOESM4_ESM.xlsx-KLF4_Targets_Enrichment-Unnamed_125
Caption: goal, we first performed enrichment analyses on the lists of the known targets of **4**  Supplemental data file 4. GO analyses of TFs KLF4, MITF, NR3C1, and SOX2. (XLSX 2673 kb)
Genes (40): AGBL5, CAMK2B, CCR6, CKS2, CSNK1A1, ELOB, FGF3, GFRA2, GIT1, GNAI3, GTF2H1, GTF2H5, GTF2I, HIPK1, KIF2A, MED21, MGAT4B, NTN1, OIP5, PARD6A, PIK3CB, PPP1CB, PSMC5, RAB5B, RAPGEF1, RICTOR, RNMT, RPA3, RXRA, SATB2, SLC16A1, SLK, SPC25, SUZ12, THOC1, TIMM13, TUBB2A, VPS37A, ZNF471, ZNF585A

Column: 427_2023_709_MOESM4_ESM.xlsx-KLF4_Targets_Enrichment-Unnamed_126
Caption: goal, we first performed enrichment analyses on the lists of the known targets of **4**  Supplemental data file 4. GO analyses of TFs KLF4, MITF, NR3C1, and SOX2. (XLSX 2673 kb)
Genes (39): ADAT2, ARHGDIA, BAD, BIRC5, CAMK2D, CAPZA2, CDC42, CDC42EP2, CSK, DBF4, DYNC1H1, EOMES, EPS15L1, F12, FGF8, GPS1, GTF2F1, GTF2H5, INCENP, KNTC1, MED20, NCK1, OXCT1, PCNA, POU4F1, PPP1CC, PRCP, PSMC5, PTPN6, RAB5C, RAC1, RGMA, ROCK2, RPA3, RPL15, RPL36A, RPL7A, SAMM50, SUZ12

Column: 427_2023_709_MOESM4_ESM.xlsx-KLF4_Targets_Enrichment-Unnamed_127
Caption: goal, we first performed enrichment analyses on the lists of the known targets of **4**  Supplemental data file 4. GO analyses of TFs KLF4, MITF, NR3C1, and SOX2. (XLSX 2673 kb)
Genes (40): ACTR3, BIRC5, BORA, BYSL, CAPZA2, CHL1, CRB3, CTDP1, FYN, GATAD2A, GCNT1, GFRA4, GTF2F2, GTF2H5, HSPD1, IKBIP, IL4R, ITPKA, LAMTOR2, MPZ, MYH9, NPM1, NRAS, PLIN3, RPS2, SC5D, SH3BP1, SLC20A1, SLC3A2, SLK, SOS1, SPSB1, SRC, TATDN2, TFDP2, TSG101, VEGFC, VPS37B, WNT7B, WWOX

Column: 427_2023_709_MOESM4_ESM.xlsx-KLF4_Targets_Enrichment-Unnamed_128
Caption: goal, we first performed enrichment analyses on the lists of the known targets of **4**  Supplemental data file 4. GO analyses of TFs KLF4, MITF, NR3C1, and SOX2. (XLSX 2673 kb)
Genes (39): ABLIM2, ACTR3, ADRB2, ADRM1, AHRR, ANAPC7, ARHGDIA, CABLES2, CEPT1, CISH, CRBN, DERL2, DYNLL1, GCNT1, H2AC7, KIF2A, KIF2C, KIF5A, LAMA1, LAMTOR2, LMAN1, LRPPRC, LYPLA2, MGLL, NCK2, NPM1, NR5A1, NUDT21, PABPC1, PSMC5, PTGER4, RNMT, RPL22L1, SHOC2, TBL1X, THBS1, THOC6, TRA2B, TTLL4

Column: 427_2023_709_MOESM4_ESM.xlsx-KLF4_Targets_Enrichment-Unnamed_129
Caption: goal, we first performed enrichment analyses on the lists of the known targets of **4**  Supplemental data file 4. GO analyses of TFs KLF4, MITF, NR3C1, and SOX2. (XLSX 2673 kb)
Genes (38): ABI2, ACTR2, AKAP1, AP2M1, CAMK2B, CEP63, CSNK1A1, CXXC1, EIF5A, H2AC13, HDGF, INCENP, KLC1, KNTC1, LEMD2, MPZ, MSH2, NCOR2, PLIN3, POU4F2, PRCC, PSMC5, PTK2B, RPL18, RPL22L1, RPLP2, RPS15A, RXRA, SATB2, SOD1, TBL1X, TIGAR, TKT, TTLL3, UBE2G1, VAMP3, WDR20, YWHAZ

Column: 427_2023_709_MOESM4_ESM.xlsx-KLF4_Targets_Enrichment-Unnamed_130
Caption: goal, we first performed enrichment analyses on the lists of the known targets of **4**  Supplemental data file 4. GO analyses of TFs KLF4, MITF, NR3C1, and SOX2. (XLSX 2673 kb)
Genes (39): ABLIM3, ADM2, ALDOA, ASCL1, CDC42, CDKN2A, CEBPA, CSK, EPN1, H2AC6, HDGF, HSP90AA1, ITGB3BP, KANK1, KAT6A, KIF5A, KLC4, L2HGDH, LAMTOR1, LDLR, LMTK2, LYPLA2, MED22, NEDD8, NOL3, PHF5A, PML, POLR1A, POLR2I, RPL17, SPTAN1, SRRT, STAT2, TPM4, TTLL1, TUBA3C, TUBA4A, UBE2G2, WEE1

Column: 427_2023_709_MOESM4_ESM.xlsx-KLF4_Targets_Enrichment-Unnamed_131
Caption: goal, we first performed enrichment analyses on the lists of the known targets of **4**  Supplemental data file 4. GO analyses of TFs KLF4, MITF, NR3C1, and SOX2. (XLSX 2673 kb)
Genes (38): ABI1, ARHGAP45, CAMK2D, CBL, CKB, CNEP1R1, COX5A, GAK, GAPDH, GATAD2A, GIT1, GPC1, HNRNPA2B1, HSPA1B, KAT2B, KIF3B, KNTC1, LAMTOR1, MAP4K2, MAU2, MCM2, NCBP2, NFYB, PDE10A, PKN3, PPARA, PPP2CA, PTGES3, RANBP2, RPL22L1, SAMM50, SF3B1, SH3GL2, SRSF3, TANK, THBS2, TMOD3, TUBB4B

Column: 427_2023_709_MOESM4_ESM.xlsx-KLF4_Targets_Enrichment-Unnamed_132
Caption: goal, we first performed enrichment analyses on the lists of the known targets of **4**  Supplemental data file 4. GO analyses of TFs KLF4, MITF, NR3C1, and SOX2. (XLSX 2673 kb)
Genes (39): ANAPC5, CAPZA2, CCT7, CST3, DCPS, EIF4H, ERBB2, FAM91A1, GAD1, GNA13, HIPK2, HSP90AA1, HSPA13, HSPA1A, HSPA1B, ITGA2, KAT2A, KIF9, KPNA1, MYO9B, NCK1, NPM1, NUP50, PNPLA8, PPP2CA, RALB, RNMT, RPL22L1, SDCCAG8, SHQ1, SLC25A11, SLC30A1, SOD1, THBS2, TKT, TPM4, TTLL8, UBAP1, UBB

Column: 427_2023_709_MOESM4_ESM.xlsx-KLF4_Targets_Enrichment-Unnamed_133
Caption: goal, we first performed enrichment analyses on the lists of the known targets of **4**  Supplemental data file 4. GO analyses of TFs KLF4, MITF, NR3C1, and SOX2. (XLSX 2673 kb)
Genes (37): ACTR3, AGK, ALDH3A2, AP2S1, ATP1B1, BIRC5, CCNE2, CD9, GART, GNPDA1, GPS1, GTF2H1, H2AC4, H2BC15, HSPA1A, IL15, KIF2A, LMAN1, MBOAT7, MGAT3, NCOR1, NFYC, NUP188, PKN2, PPP2CB, PSMC5, PTMA, RAB3C, ROCK1, RPL13A, THBS1, TMOD3, TOB1, UBC, YKT6, ZNF585A, ZNF799

Column: 427_2023_709_MOESM4_ESM.xlsx-KLF4_Targets_Enrichment-Unnamed_134
Caption: goal, we first performed enrichment analyses on the lists of the known targets of **4**  Supplemental data file 4. GO analyses of TFs KLF4, MITF, NR3C1, and SOX2. (XLSX 2673 kb)
Genes (38): ALS2, AP2B1, ATAD2, CCNE1, CCS, CDC42, CRTC1, CSNK1A1, CTNNA1, DVL2, FAM91A1, FBXO27, FJX1, GFRA1, HDAC5, KIF2C, LYPLA2, MAD1L1, MAN1C1, MGLL, MOB3A, MPHOSPH6, NRAS, NUP188, PTPN6, ROCK2, RPA3, RPL19, RPL22L1, SLC30A6, SPHK1, SRSF5, TAL1, THBS3, TUBA3C, TXNRD1, WASF2, WNT8A

Column: 427_2023_709_MOESM4_ESM.xlsx-KLF4_Targets_Enrichment-Unnamed_135
Caption: goal, we first performed enrichment analyses on the lists of the known targets of **4**  Supplemental data file 4. GO analyses of TFs KLF4, MITF, NR3C1, and SOX2. (XLSX 2673 kb)
Genes (38): ACTR2, ADCY4, ALDH3A2, BAD, CARM1, CDC42, CEP63, CHST3, CRB3, CRTC1, CTNNB1, CUL3, DYNC1I2, GAD2, GTF2H5, KANK1, KIFC1, KRAS, LAMA1, MAPK7, MED21, MSH4, NFYC, NUP188, PAK4, PAK6, PDE11A, RAB3D, RANBP2, RPL15, RPS3A, RPS9, RXRA, SRSF7, TACO1, TBC1D13, TPST2, TUBB
